Source: Rummagene, which extracts columns of genes from supplementary tables. Genes are given as human symbols even where the study used another organism, and not in the table's order.

Genes (5): RBP4, APOL1, CETP, VIT, APOC3
Column: v1.xml-Table_2-Protein

Paper: PMC5696089
